Source: Rummagene, which extracts columns of genes from supplementary tables. Genes are given as human symbols even where the study used another organism, and not in the table's order.

Genes (91): ADD3 ADORA2A AKAP5 AMH AP1S1 ARPC2 ATP6V1C1 AVP BAMBI CD44 CFAP20 COX6A2 COX7A1 CRB1 DGAT2 ECSIT EDAR EGR3 ERBB3 EXTL2 FAABTP FAM171A1 FAR2 FLT1 FOLH1 FZD2 GBP1 GEMIN4 GFOD1 GHRL GNGT2 GPANK1 GPR139 H2AC11 H3C12 HECTD2 HS6ST2 HSPB6 IL36G IL6ST IRAK4 ITFG1 KRT76 KRT79 LAG3 LYPD6 MASP1 MASP2 METRNL MPZL2 MRPL4 MTERF3 MYO10 NDUFC1 NGF NGLY1 NLGN2 NMT1 NPTX1 NSFL1C OTOA OTUD7A PDK4 PEPD PHLDA1 PLXDC2 PPP2R1B PSMB9 PTGR3 RABGAP1L RAC2 RAMP2 RASGRP3 RHBDF2 SEC61G SESTD1 SLC25A45 SLCO2B1 SPARC STAB2 STRIP1 TAT TFAP4 TMEM129 TOMM40 UPK3A VAV1 VBP1 WDR64 YARS1 YWHAH
Column: EMS117977-supplement-Supplementary_Data2.xlsx-6235_preselected_GeneSets-Unnamed_608
Caption: run the final BubbleMap analysis, we used a total of 24 selected gene sets (**Supplementary Data 2**)

Genes (94): ACAP1 ACOT8 APPL2 ATP13A5 BAG6 BMP4 CASK CCL3 CCNE2 CETN1 CPOX CREB3 CRYGD CTSC CX3CL1 DEAF1 DEFB115 DLL4 EEF1A2 EFNA5 FAH FOXO1 GGA3 GNAI1 GNG13 GP2 HNRNPF HSD3B1 HTR2C IFT122 IL1RN JAKMIP3 KCNAB2 KISS1 LCK LRTM1 MAP1LC3B MAPKAPK5 MAVS MDK MEX3A MICAL2 MIEF1 MIPEP MMP25 MSR1 NCALD NDUFV1 NOL4 NSG2 NUDCD2 OGDHL OGFOD1 OPN4 OXR1 PIAS1 PLA2G7 PNKD POSTN PTGS1 RHOBTB2 RHOH RND2 RNF4 RPL27 RPS25 RPS6KA4 SELENOS SERPINB10 SERPINH1 SESN3 SKP2 SLC25A25 SLC25A34 SLC2A12 SNX17 SOX2 SPA17 STK35 STXBP5L SYP TEK TGM3 THOC1 TMEM190 TMEM86B TMOD3 TMSB15B TRAF3 TRAF5 TRPM4 VAMP4 WNT10B ZRANB2
Column: EMS117977-supplement-Supplementary_Data2.xlsx-6235_preselected_GeneSets-Unnamed_609
Caption: run the final BubbleMap analysis, we used a total of 24 selected gene sets (**Supplementary Data 2**)

Genes (89): ACSM2B ADRA2A AJUBA AKAP5 AMBP AP3D1 ARHGAP15 ATP5IF1 BCL10 BRSK2 C1QA C6orf141 CACNA2D3 CCDC47 CDKN1A CNTLN COPG1 COX6B2 CYP3A7 DMP1 EGR2 EHD2 EIF4G2 EXOSC5 F2R FMNL1 FZD5 GCK GLI4 GNAT2 GSX1 HAL HDGF HINT1 HMG20A HOXA13 HPN HSD17B11 IKBKE IL2 IL6ST JUP KATNA1 M6PR MAP3K2 MARCKS MCHR1 MECP2 MICAL3 MIF MS4A10 MT1F MUL1 NCK2 NDRG2 NECTIN1 NEFH NTRK1 NTRK2 OGFOD2 OR56B1 PAH PCYT1B PDE3B PDZD7 PENK PGBD3 PKD1 PLCB2 PPIC PPIL2 PPM1D PSME3 PSME4 PTTG1 RABEP1 RILPL1 S100A2 SEZ6 SLITRK5 SMARCA2 SNRNP200 SPG21 TFB1M TIMM10B TMOD4 TNFSF4 UBA52 WNT1
Column: EMS117977-supplement-Supplementary_Data2.xlsx-6235_preselected_GeneSets-Unnamed_610
Caption: run the final BubbleMap analysis, we used a total of 24 selected gene sets (**Supplementary Data 2**)

Genes (91): ACIN1 ACSM1 ACTB AGBL5 ANKS1B AOC2 ARHGEF4 AXIN2 B3GNT4 BMP6 BTBD10 C6orf89 CD24 CDC123 CFAP61 CHERP CHST15 CLEC10A CMTM8 COQ2 CORIN CRIM1 CSPG4 CTCF DDX39A DGCR8 DVL1 EGFR FCGR2A FGF9 FKBP1B FLVCR1 GAL GBP6 GCH1 GEN1 GPR52 GTPBP3 HLA-DPA1 HLA-DRB1 HSD17B10 IFT54 IL20 INTS13 KRT28 KYNU LGALS3 LRFN2 LY6K MAGI2 MAPRE3 MGARP MGLL MICAL3 MICU1 MSI2 NDUFB8 NFKB1 NR1H3 NRBF2 NUDT11 OR6A2 P4HA1 PF4 PITX2 PPM1M PPOX PROS1 PSAP RAB33A RAD17 RNASE1 SCNN1B SLC10A6 SLC14A2 SLC35A2 SOX5 SPAG5 SRRM4 STAT2 STOM TAS2R43 TFF1 TFPT TLE3 TMEM38A TRMT9B UBE2D3 UTP20 YWHAE ZNF423
Column: EMS117977-supplement-Supplementary_Data2.xlsx-6235_preselected_GeneSets-Unnamed_611
Caption: run the final BubbleMap analysis, we used a total of 24 selected gene sets (**Supplementary Data 2**)

Genes (91): ADH1C ALKBH6 AP2B1 APOBEC3H ASIC2 ASTL ATP6V1E2 BASP1 BMP15 CALY CASP8AP2 CCDC167 CCNQ CD55 CD86 CD8B CNEP1R1 CX3CL1 DBR1 DNMT3B DPH7 EIF4E ERN2 FOXP1 GPR22 GPRC5A HMCN1 HMGB1 HPX HRC IFI30 IL22 INHBB JAK2 KBTBD8 KCNMB2 KIF7 KLHL41 LLGL2 MAOB MARCO MDFIC MID2 MRPL34 MSX2 NDFIP2 NDUFA11 NHERF1 NKAPD1 NKIRAS2 NUDT18 OPRM1 P4HA2 PDE4D PDK3 PDPN PFDN1 PIK3CA PIN4 PLA2G2D PMPCA POLR1B PPID PRKCD PRPF8 PTTG1IP RLN1 ROCK2 RPLP1 SHC4 SLAMF9 SLC25A29 SLC35C1 SOX4 SPTBN2 STRN4 STX8 TFDP1 THAP11 TIMM50 TLE4 TMEM186 TMEM64 TPR TRIM39 TYMS UBE2T UBL5 UBXN8 UROD VPS37B
Column: EMS117977-supplement-Supplementary_Data2.xlsx-6235_preselected_GeneSets-Unnamed_612
Caption: run the final BubbleMap analysis, we used a total of 24 selected gene sets (**Supplementary Data 2**)

Genes (90): ABCB6 ABCB8 ABLIM1 ACOXL ADGRG3 ALDH16A1 ANTXR1 ARFGEF1 ARL6IP1 ARPP19 AVP BLOC1S6 CALCA CBL CCL8 CD40 CD74 CDH1 CNOT4 COL20A1 DCAF8 DEFB105B DEFB127 DEXI DNAJC10 DPP4 DPT ECE1 EDN1 EEF1D EFNB3 EGR4 FOXP2 FZR1 G2E3 GPRIN3 GRM7 GUK1 HECTD1 HIP1R IFI16 IL23A IL6 IL6R KBTBD2 KCNH1 KCNRG KIAA0586 KRAS LDOC1 LIPC MAGED2 MAPK8 MRPS35 MTA1 NDFIP1 NKX2-8 NUSAP1 OSBPL3 P4HA3 PDHB PIK3C2B PIK3CG PNPLA6 POU4F2 PRDX2 PRPS1 PSMD8 PTGES2 PTPRN RCOR2 ROBO2 SCNN1A SERPINB1 SESN1 SLC25A14 SLC30A10 ST14 ST3GAL2 STAT5B SULT1A1 TBC1D12 TBX21 TIPE2 TRPC1 UBE2C UBE2N VAX1 ZEB2 ZIC1
Column: EMS117977-supplement-Supplementary_Data2.xlsx-6235_preselected_GeneSets-Unnamed_613
Caption: run the final BubbleMap analysis, we used a total of 24 selected gene sets (**Supplementary Data 2**)

Genes (87): ACSS3 ACTN4 ADGRB2 AKT2 ANKRD17 ANKRD63 ARHGEF2 ATXN10 CCDC71L CCKAR CEP55 CHMP4C CKS1B DOCK8 ERN2 FAS FCRLB FZD2 GBP2 GDF15 GRN HMBS HPGD HSDL1 HTR2A IDH3A IL24 KLRC4-KLRK1 KRT8 LCK LCMT2 LGALS9 LRRN4CL MITF MOB4 MSH2 MXD3 MYCN MYO1D NIN NUP210 OAZ2 OR7C2 P4HTM PARP1 PARVG PCSK1N PIK3R1 PMS1 PRMT3 PRPF38B PSMD4 PSMD8 RAB11FIP3 RAE1 RAP1B RARA RASSF1 REEP4 REG1B REXO2 ROBO3 RPS27A SALL3 SAMHD1 SERBP1 SIRT1 SIX1 SLC30A8 SNN SPRR3 SRP72 SV2A TAPBPL TEF TLCD3B TLR4 TLR9 TSPYL5 TSR2 TTC7B UCN USB1 ZDHHC15 ZIC2 ZNF639 ZNF669
Column: EMS117977-supplement-Supplementary_Data2.xlsx-6235_preselected_GeneSets-Unnamed_614
Caption: run the final BubbleMap analysis, we used a total of 24 selected gene sets (**Supplementary Data 2**)

Genes (90): ABCB8 AK2 APC ARFIP2 ARL6IP5 BAG5 BCL2 BTK CEP57 CHODL CISH CPE CREBRF CX3CL1 CXCL8 CYFIP1 DACH1 DIXDC1 DLG1 EFEMP1 EHD2 ERBB4 FAIM2 FGGY FRAS1 GABRA6 GAPDH GJA3 GPC2 GYS1 HCN4 HLCS HOXA3 ICAM2 ICAM4 IL25 INSM2 JAG1 KAT5 KCNQ1 KIF12 LITAF MALT1 MXD4 NAPB NDUFB9 NUBPL OR4A16 PAM PAMR1 PAPSS2 PARP9 PGR PHF3 PIK3CG PIK3R2 PIM1 PLEK PLEKHG6 POLR2J PREX2 PRKAR2B PRMT1 PRND PSMA3 PTCD3 PTGER4 RAB43 RDH8 RING1 RNF38 ROBO4 RPL7 S1PR1 SEC61A1 SELENBP1 SFXN4 SLC39A8 SLC5A7 SLC67A2 SOD1 TNFRSF11B TTC39A UBE3A VAT1 WBP4 WDR46 WTAP ZHX2 ZNF282
Column: EMS117977-supplement-Supplementary_Data2.xlsx-6235_preselected_GeneSets-Unnamed_615
Caption: run the final BubbleMap analysis, we used a total of 24 selected gene sets (**Supplementary Data 2**)

Genes (90): ABL2 ADAMDEC1 ADCY2 ADGRB3 AKT1S1 ALOX5 ANKRD1 ARL6IP5 B3GAT1 BLOC1S2 BTK BTN2A2 C1orf87 C5orf22 CBLN1 CCR2 COPE CPNE6 CRABP1 CUZD1 DIMT1 DNMT3B EDAR EEIG1 ENO3 EPS8 EXOSC9 FOSL1 G3BP2 GNA13 GNB1 GTF2H1 HSP90AB1 IL26 KIF5C KRTAP9-2 LENG1 LGR5 LIPC MAPK11 METTL9 MTM1 MYD88 NDUFS6 NINL NLRP6 NME7 NRP1 NTSR1 OCIAD2 OGG1 OMD OR5I1 OSR2 P2RY1 PAPPA PBRM1 PDE6D PLA2G4A PLEK PPP1CB PPP1R3A PRMT1 PTGR2 PTPN12 RIMS3 RPGRIP1 RPS27A SDF2L1 SGO2 SH3KBP1 SIGLEC9 SLC17A9 SLC22A3 SLC25A3 SLC37A4 SLC38A9 SMG1 SNRK SPECC1 SRP68 SRSF2 ST3GAL6 STK24 TAB2 TRAF4 TSKU TWSG1 UCK2 XRN2
Column: EMS117977-supplement-Supplementary_Data2.xlsx-6235_preselected_GeneSets-Unnamed_616
Caption: run the final BubbleMap analysis, we used a total of 24 selected gene sets (**Supplementary Data 2**)

Genes (89): AARS1 ADIPOR1 APOBEC3B ATP4B ATRAID BBLN BCL6 BECN1 C3 CA8 CAMK2N1 CAV1 CD27 CD300LB CD44 CDC42 CEBPA CEP350 CES1 CHAD CHCHD1 CKAP4 COL5A1 CTSF CYP2E1 DCDC1 DDX3X DIO1 DRD4 EIF3H ENTPD7 FCHO2 FES FGFR3 FGR FLT3 GABBR1 GABRR1 HAVCR2 HCN4 HMGB2 HYOU1 IL3 IL36A KIF20A KRT38 LMCD1 MAOB MAP1B MDFIC MGAT2 MRPS30 MTMR2 MYL12B NEDD4 NLRP11 NLRP6 NOS1AP NUP54 OR51B2 PAPPA2 PCCA PDLIM5 PEX19 PFDN2 PLCB2 PLK1 PPFIA4 PPP1R27 QSOX2 RHBDL3 RNF216 RPL31 RUNX2 SCT SLC2A4 SMARCA2 SNX8 SP110 SSNA1 STAB1 STAT6 STK4 TAX1BP1 TMEM177 TRIM24 UCKL1 ZBTB47 ZDHHC5
Column: EMS117977-supplement-Supplementary_Data2.xlsx-6235_preselected_GeneSets-Unnamed_617
Caption: run the final BubbleMap analysis, we used a total of 24 selected gene sets (**Supplementary Data 2**)

Genes (88): ABCG2 ACOX3 ALOX15B ANG ASTE1 ATP13A2 BCAP31 C5AR1 C8B CADPS CAMK4 CCL11 CCR6 CEL CES5A CFHR3 CHMP5 CLIP3 CMKLR1 COX7A2 CPLX2 CXCR6 DLK1 DOCK5 DRD3 F2RL1 FFAR1 FGFBP1 GALNTL5 GBP5 GCH1 GNB2 GOSR2 GRB14 GTF2H2 HBEGF HMOX2 HOXA6 HOXB5 IL17D IL17RE IL1RAPL1 IL2RB IL34 IPO7 KLF2 MAP3K8 MIMS1 MRPS31 MYD88 MYOF NCBP1 NCK2 NKX6-1 NLRP3 OLAH PCM1 PCSK5 PLCB3 PLPBP PRKAG1 PRSS35 PSMC2 PTK2 PTTG1 PYM1 RHBDF2 RPL7 RPS6KA3 SLC22A3 SLC25A28 SLC27A2 SPINK7 ST3GAL1 TAF4 TECRL TGFB2 THEM5 TIMM21 TLNRD1 TRAF3 TSPAN9 TXLNG USH2A UXT VDAC2 ZFAND3 ZNF827
Column: EMS117977-supplement-Supplementary_Data2.xlsx-6235_preselected_GeneSets-Unnamed_618
Caption: run the final BubbleMap analysis, we used a total of 24 selected gene sets (**Supplementary Data 2**)

Genes (86): ACAA2 ADAMTS4 ADRB3 ALOX12 ANKRD17 ANKRD27 BACE1 BAG3 C7 CCR9 CCT8 CD247 CHCHD5 CLVS1 CNGB1 CYBRD1 EEF1AKMT1 EPC1 FAM241A FBLN1 FBXO8 FOLH1 FOXP2 FRA10AC1 FYRD1 FZD9 GCKR GJD2 GLYCTK GPS2 HMCES HOXB6 HYCC2 IL4 IL5 INS JUN KGD4 LGR4 LONRF1 MCCC1 MICAL2 MPO MRPL14 MRPL21 MRPS12 MRPS34 MYL9 NRK NXPH4 OTOF PATZ1 PCSK6 PFDN6 PLA2G4A PLCB4 POLD4 POLR1D PTPN12 PYDC1 RALY RANBP1 RGS7 RPL7A RPP40 S100A7 SAMD9L SCAMP1 SEC31A SFTPC SIPA1 SLC37A4 SMARCD2 SNIP1 SNX16 SPAG8 STS SV2B SYT1 SYT16 TAF2 TNFRSF21 TSLP UGGT2 YJU2B ZNF675
Column: EMS117977-supplement-Supplementary_Data2.xlsx-6235_preselected_GeneSets-Unnamed_619
Caption: run the final BubbleMap analysis, we used a total of 24 selected gene sets (**Supplementary Data 2**)

Genes (86): ABT1 ACADM ANPEP ARAF ARRDC3 ASL ATP5PB B2M BTG2 C5AR2 C8B CDH8 CEL CLEC4G CNN3 COX8C CTSF CXCR3 DDN DOCK3 ENTPD3 FCN2 FGF23 FLNB FZD7 GCAT GDAP2 GDPD3 GNAS GNPDA1 GPER1 GPR137B HCN1 HDAC6 HS3ST2 IFNK IL5 IMP3 INPPL1 INSR IP6K2 ITGA7 KCTD20 KGD4 KRT26 LAMA4 LCN9 LRRK2 MACROH2A1 MAGED2 MAP3K11 MYO1D NEMP2 NOD2 NUDT11 PAK6 PDGFRA PDLIM3 PDPK1 PI3 PPP1R2 PSTPIP2 RCN2 RPS18 S1PR5 SACK1D SCGN SDC2 SDHAF1 SFXN1 SIRT3 SLC25A35 SLC44A4 SOD2 SPARC STK39 STMN1 TAP1 TBK1 TFAP4 TINAGL1 TNFRSF1A TRIB2 UBE2H UBE3A UNC5B
Column: EMS117977-supplement-Supplementary_Data2.xlsx-6235_preselected_GeneSets-Unnamed_620
Caption: run the final BubbleMap analysis, we used a total of 24 selected gene sets (**Supplementary Data 2**)

Genes (87): ADGRA2 AFF3 ALOX12B ALOX5 ARL5A ATL3 ATP6V1G1 AZI2 BECN1 BTN2A1 CAAP1 CCDC177 CD38 CD47 CEACAM6 CLU CMTM4 COMMD3 CRAT CRYBA1 CXCR4 CYP27A1 CYP2U1 DEGS1 DONSON EGFR EMP2 ENY2 FAM20B GLYATL3 GNG11 GPD2 GRB2 GSTM5 HLA-DQB1 HOXA10 IGSF21 IL12B IL6 ITGB1BP1 KCNA3 KCNH4 KITLG LRPAP1 MMP12 MRPL35 MYLK NASP NIF3L1 OGFR OMD PLAT PLEK PLXNB1 POLD4 POSTN PRPF39 PSMC1 PSME3 PTPRO QKI RAB39B RABAC1 RABGGTB RNF144B RNFT1 ROR1 RPL41 RPS14 RPS6KC1 SLC25A6 SLC44A1 SNRNP70 SPOCK2 SRC STC1 TAP1 TC2N TGFB1 THAP11 TIMM23 TNFRSF21 TPPP3 TRIM8 USO1 VPS50 WIPF3
Column: EMS117977-supplement-Supplementary_Data2.xlsx-6235_preselected_GeneSets-Unnamed_621
Caption: run the final BubbleMap analysis, we used a total of 24 selected gene sets (**Supplementary Data 2**)

Genes (88): ABCD2 ADH1B ADNP2 ADPRM ADSL ANAPC13 ANKFY1 ARL2BP ARL4D BMF CALD1 CD274 CIMAP2 CNP CNTF COL5A2 CRCT1 CUL1 CYCS DAG1 DCLK1 DELE1 DNAJC6 EIF2S1 EIF5A ENPP6 FAM13B FBH1 FCMR FOXF2 GFOD2 GIP GJA1 GOT2 GPRIN3 GRIA4 HEATR6 HK2 HNRNPC HNRNPDL HOXB1 HPGD IFITM1 IL1B IL7 JDP2 KRT222 LEPR LOX MAPK15 MARCKS MMP19 MRPL23 MTFR1L NCK1 NXT1 OR10G3 OVOL1 P2RX4 PCDHGA8 PDCD2 PIAS3 PLAU PMCH PMVK POLE3 POLR2E PRKRA PSTPIP2 RASD2 RIPK1 RNASET2 RNF32 RRS1 SCP2 SELP SEMA6C SESN2 SLC26A7 SPTBN2 STMN3 TK1 TRPC6 TSC1 TUBGCP6 UMPS ZMAT3 ZP4
Column: EMS117977-supplement-Supplementary_Data2.xlsx-6235_preselected_GeneSets-Unnamed_622
Caption: run the final BubbleMap analysis, we used a total of 24 selected gene sets (**Supplementary Data 2**)

Genes (90): ACAD10 ACTR10 ADAM23 ADAMTS12 AGPAT1 ARSK ATP6V1C1 BBS4 CACNG8 CENPT CHAT CHST4 CKB CNNM2 CNOT4 CPN1 CTNND2 DDX41 DEFB103A DIAPH3 ECM1 EI24 EPHA4 FCRL1 GALR1 GCNT3 GNAS GOPC GPR171 HMBS HNRNPD HOXA13 HSPE1 IL9 INIP KCTD4 KLHL12 LGALS1 LGALS9 LPL MAPK8IP3 MCHR1 MGAT2 MMP25 MPHOSPH10 MT3 MZT1 NDUFB3 NDUFS8 NTHL1 NUTF2 OXCT1 PCBD2 PCK2 PDE7A PDLIM2 PLG PLSCR3 PNOC PODN POLRMT PSENEN PSMB9 PSMC5 RAMP3 RFX3 RPL3L RTL6 SARM1 SCPEP1 SEMA5B SFTPB SHH SLC25A17 SNX20 SORD SPAG9 SSH2 ST6GAL1 SULF1 SULT1A2 SYT3 TIMM17A TIMP1 TRAPPC4 TRPA1 TSPAN15 TUBB4A UBQLNL WDFY1
Column: EMS117977-supplement-Supplementary_Data2.xlsx-6235_preselected_GeneSets-Unnamed_623
Caption: run the final BubbleMap analysis, we used a total of 24 selected gene sets (**Supplementary Data 2**)

Genes (87): ACAN AKAP9 ANXA7 AP1S1 ASCC3 ATP10A BIK BMF CCDC34 CD27 CGREF1 CKM COA1 COL5A3 COPS3 CP CRB3 CXorf58 D2HGDH DCSTAMP DERL1 ELL FGF10 GATB GJB3 HDHD5 IGDCC3 INHA IRF4 KCNH1 LAMTOR5 LILRB4 LIPA LRRC8A MCL1 MMP28 MSX1 MYBL2 NDP NECAP1 NEDD4 NIPSNAP1 NOD2 OR14L1 OSBPL7 P2RY13 PAK1 PAQR9 PDCD2 PLEKHJ1 PLOD1 PMEPA1 PNN PNRC1 PPP3CC PSMA4 PSME3 PTPN1 QRSL1 QTRT1 RASGEF1B RHBG RNASEL RPL5 RPS6KB1 RSAD1 SCNN1B SLC12A4 SLC43A1 SPINT3 SRI SYNDIG1 SYT5 TBK1 TMEM232 TNFSF10 TRIM38 TUG1 TYRO3 VASP VDR VKORC1L1 VOPP1 VPS33B WSB2 YME1L1 ZMYND8
Column: EMS117977-supplement-Supplementary_Data2.xlsx-6235_preselected_GeneSets-Unnamed_624
Caption: run the final BubbleMap analysis, we used a total of 24 selected gene sets (**Supplementary Data 2**)

Genes (87): AACS ABCB4 ACTR3 ADM AQP7 ARHGEF2 ARID3B BIRC2 CABLES1 CCL5 CFLAR CHEK1 CREBRF CSPG4 CTNND1 CTSV CYGB CYP2D6 DHRS3 DNAAF6 DPEP2 DVL1 ELK3 ERN1 ETFB GABRA2 GADD45G GARRE1 GCSH GLIPR1 GNG2 HMGN4 HSPE1 IGFBP2 IL33 INHBA INPP5B ITGA7 KCNJ4 KCNJ8 KLF7 KLRK1 LAIR2 LILRB2 MAPK15 MCM7 MGLL MITF MMP23B MPZL1 MRPL11 NDUFA13 NRGN NRK NRXN1 NUMA1 PISD PLOD2 PPP2R3B PPP3CB PRAF2 PRKCE PRSS2 PSMA6 PSMD6 PTPN14 PXN RAB8B RAI1 RRS1 RUVBL1 SCAMP3 SCARA5 SLC4A3 SLURP1 SMARCD1 TAFA2 TERT TNS1 TP53 TRAPPC1 TSPAN1 TTC39B VN1R1 VWA3B WASHC1 ZMAT5
Column: EMS117977-supplement-Supplementary_Data2.xlsx-6235_preselected_GeneSets-Unnamed_625
Caption: run the final BubbleMap analysis, we used a total of 24 selected gene sets (**Supplementary Data 2**)

Genes (86): ABCC5 AKNA APOB ATP5PF ATXN7L1 BATF2 CCDC85C CCL7 CD36 CDC42SE1 CEMIP CERS1 CHIA CLCN6 CLTC CNPPD1 COX4I1 COX5B CRB1 CRKL CXCL9 DDX28 DDX42 EPHA4 F7 FDFT1 FGF21 FICD GFUS INHBB ITGB8 JUND KIF18B LAMB3 LAMTOR1 LPCAT3 MAFA MAPK1 MCAM MREG MRPL32 MRPL58 MRPS15 MTARC2 MYCL NEUROG1 OR13A1 PAPLN PHLDB2 PIGR PKNOX2 PLOD3 PLXNB1 POLR1G POU2F1 PPP3CA PSME4 RASD2 RCAN1 RMND5B RPRD2 RPS6KA1 S100A7 S1PR1 SAMM50 SMARCA5 SMARCC2 SPOCK1 STRBP SUCO SYT16 TGFBR2 TGOLN2 TNFRSF8 USP17L2 UVRAG VPS52 VSNL1 WDHD1 WFDC2 WNT4 XPO7 XYLB YBX3 YME1L1 ZBTB18
Column: EMS117977-supplement-Supplementary_Data2.xlsx-6235_preselected_GeneSets-Unnamed_626
Caption: run the final BubbleMap analysis, we used a total of 24 selected gene sets (**Supplementary Data 2**)

Genes (87): ABCD3 ABCG1 ACTL7A AHCYL1 BDKRB1 BMPR2 C5 CALR CD74 CHMP2A CHMP2B CPNE1 CXCL10 DAG1 DARS2 DAXX DLL1 DMBT1 DNAH7 EFEMP2 EFNB1 EIF4A3 ELOVL5 FFAR3 FOSL2 FOXL2 FYTTD1 GNB1 GPR37 HAVCR1 HFE HS6ST3 HSD3B7 HTT INHBC ISG20L2 ITM2A ITPKC KIF9 KLHDC7A LSM3 MMS19 MORN1 MOSPD1 MOV10 MRPL52 MTHFD1L MTOR NDUFA13 NGF NOB1 NSD2 NUDT14 OIT3 PA2G4 PAH PARP1 PHEX POMC PRM2 PRSS1 PTGR3 RACK1 RAE1 RAMP2 RB1CC1 RPL30 RPS6KL1 RSRC2 SERPINB2 SIX1 SLC12A4 SLC25A45 STIM1 THBS4 TIMM21 TLR3 TMEM120A TMT1B TOMM34 TOP1MT TYR UNC13B VAV3 WFDC3 YIF1B ZEB2
Column: EMS117977-supplement-Supplementary_Data2.xlsx-6235_preselected_GeneSets-Unnamed_627
Caption: run the final BubbleMap analysis, we used a total of 24 selected gene sets (**Supplementary Data 2**)

Genes (88): AAGAB AARS1 ABCA5 ACAT1 ACE2 ADM ARHGDIA ATP2C1 BACE1 BMP2K CACYBP CBFB CC2D1A CCL19 CD209 CD79A CDC42BPB CHLSN CREM CRIM1 CSPG5 EDA2R FAM90A1 FGA G6PD GABRG3 GBA1 H2BC14 HDGFL2 HIGD1A HMOX2 HSD17B3 HSP90B1 HYDIN IL7R INHBE IRAG1 ISG20L2 ITGB1 KRT85 LSMEM2 MCTP2 MKI67 MRPL20 MRPS10 MYLIP NDST4 NUP54 OGDHL OMG ORMDL3 OVOL1 PEBP1 PELO PGLYRP3 PHEX PHF13 PHYHIPL PLA2G6 PNKD PPBP PPP2R2B PRDM1 PRSS12 PTGER2 RMC1 RPL36AL RTL6 SEMA3C SHANK2 SIVA1 SLC25A25 SLC34A3 SLC39A6 SLC5A7 SMC4 TAF7 TCP11L1 TMEM128 TMEM131L TOMM5 TPM3 TUBB UBB ULK1 VAPB WDR17 ZNF223
Column: EMS117977-supplement-Supplementary_Data2.xlsx-6235_preselected_GeneSets-Unnamed_628
Caption: run the final BubbleMap analysis, we used a total of 24 selected gene sets (**Supplementary Data 2**)

Genes (89): ABCF2 ADAM17 ADAMTS18 ADAMTSL1 ADRB3 APC ARID4A ARMC2 ATG13 ATP6V1A BAG4 BCAP31 BMPR1B CAPN9 CD276 CIB1 CPA1 DNAL4 DOCK3 DOCK4 ECH1 ECHDC2 EXOSC3 FAM219A FHL1 FIRRM FLI1 FNIP2 GBP5 GOT1 GPR50 GTSE1 H1-5 HCAR2 HLA-DRB4 HPSE IL2RG IL4 INS INTS7 ITGA1 KIF17 KRT34 LEPROT LRP4 LTB4R MRPS18B MS4A1 MYL12A NKX2-5 NLRP6 NRROS OPCML OR4A15 PLA2G4A PON1 PPAT PPIF PPP1CA PPP1R15A PRNP PRSS2 PSMA8 PSMB2 RBBP6 RFX4 RMND5A ROBO1 RPA2 RPL13 RXFP1 SDHAF2 SEC24B SERPINA10 SH3BGRL3 SMAD6 SNX33 SOX8 SPANXB1 TANC1 TAT TEF TYRP1 U2AF1 UTP23 VASP VGLL4 YKT6 ZNF675
Column: EMS117977-supplement-Supplementary_Data2.xlsx-6235_preselected_GeneSets-Unnamed_629
Caption: run the final BubbleMap analysis, we used a total of 24 selected gene sets (**Supplementary Data 2**)

Genes (87): ACTR6 ADAM8 AGTPBP1 APOC3 ATP2B2 AVP B3GNT9 C6orf62 CCL20 CDK19 CLDN23 CLEC4A COMP CTRB2 CYB5R3 DIABLO DIS3L DOCK4 DRAM2 DRD3 ELF5 ENOX2 F2R FBXL18 FGB FYN G3BP2 GNAI3 GNAS GPX6 GRAP2 HADHB HK2 HNRNPH1 HSD11B2 IARS2 IFITM3 IL13 INS-IGF2 KCNJ1 KIAA1143 MFGE8 MICOS13 NADK2 NAGK NDUFB8 NOL11 NOL4L NOX5 NPAS3 NPFF OMP PAWR PCP4 PDCD10 PLIN2 PLK4 PLK5 POFUT1 PRKCI PRSS3 PSMD6 RHOQ RNASEL RNF207 RSAD1 S1PR4 SCIN SEMA4F SLAMF6 SLC39A4 SLC6A11 SMS SNAI2 SPN TEF TINAGL1 TMEM63C TPM2 TPR UCK2 USP3 VEGFA VN1R4 WDTC1 ZBTB9 ZP3
Column: EMS117977-supplement-Supplementary_Data2.xlsx-6235_preselected_GeneSets-Unnamed_630
Caption: run the final BubbleMap analysis, we used a total of 24 selected gene sets (**Supplementary Data 2**)

Genes (85): ADAM9 ADRB2 AKR1B1 BAX BEX3 C1R C5orf46 CASK CCL1 CD226 CD40 CELSR3 CHST6 COX5B CSPG4 CTCF CYP1A1 CYP4F2 DCSTAMP DDB1 DDIAS DHFR EGLN1 FMO5 GABARAPL1 GADD45A GDF15 GPR65 GPX5 GRPR HDDC2 HTR3A IFITM10 IGFBP4 INHBB INSL3 ITGA3 LOXHD1 LRAT MICALL2 MOG NDUFA8 NFIC NOL6 NR1I2 NR6A1 NT5C1A NUP62 OR10K1 P2RX7 PARP2 PCDHAC2 PDE7A PDGFD PKN2 PLPP3 POLG PPP2CA PRKCSH PSMA1 PSMB11 PUS7 PZP RALGDS RBM15 RHBDL2 RHOBTB2 RPL29 RPL4 SBSPON SDHD SEMA4D SLC44A1 SLC5A3 SLC9A2 TBC1D5 TBKBP1 TEKT2 TIMM10B TRIAP1 USP5 WNT3A ZMAT3 ZNF79 ZNF830
Column: EMS117977-supplement-Supplementary_Data2.xlsx-6235_preselected_GeneSets-Unnamed_631
Caption: run the final BubbleMap analysis, we used a total of 24 selected gene sets (**Supplementary Data 2**)

Genes (83): ABCG2 ABTB2 ACY3 ADAM33 AFAP1L2 AGO1 ALDH2 BMP4 CASP4 CHST1 CRISP3 CTTN D2HGDH DDIT4 DPEP1 EDN2 ENTREP3 FLAD1 FN1 FTSJ3 GEMIN7 GSR GSTM1 GTF2F1 HAND1 HPRT1 HSD3B1 IFNAR1 IL12A IMMP1L ING4 INSL5 JAK3 KBTBD12 KCNN3 KRAS LGALS8 LPIN2 MED24 METTL8 MTCH1 NRCAM OSCAR PAMR1 PARK7 PCDHAC1 PDE9A PELI3 PER1 PHF6 PM20D1 PPP2CB PRKAG3 PRRX1 PRSS23 PSD4 PTEN PUS1 RAB5IF RPS26 RPS3 SCIMP SDCBP2 SERPINA1 SERPINB13 SIK3 SLC25A36 SLC25A4 SLC30A3 SLC39A5 SOX12 SPN TLCD4 TMBIM1 TMEM39B TMUB2 TRPV4 TSC1 UBE2G1 VAC14 VPS13C WFDC3 WRN
Column: EMS117977-supplement-Supplementary_Data2.xlsx-6235_preselected_GeneSets-Unnamed_632
Caption: run the final BubbleMap analysis, we used a total of 24 selected gene sets (**Supplementary Data 2**)

Genes (81): ABCB10 ADGRE2 ADGRF5 AP1AR BRCA1 C3 C9 CD40 CD59 CTSE DCAF13 DENND4A DNAI1 EZH2 FBXO7 FOXQ1 GABARAPL2 GPR173 GPR37 HLA-F HSPD1 IFITM1 IKZF2 INSL6 IRF8 KCNA3 KRIT1 LIPF LRRK1 LSM4 MAP2K4 MAP7D2 MICB MTMR10 MXD3 NDUFV2 NR2E1 NR4A3 NUP214 ODR4 PCBD2 PCGF1 PHKB PNRC1 PPOX PPP2R1A PRF1 PSMD1 PSME3IP1 PSTPIP1 PTCD3 PTPRU PYROXD1 RABAC1 S100A10 SCRN1 SDHC SEC11C SEMA4B SERPINA10 SLC22A3 SLC9A5 SMAD3 SNU13 SSC4D STC1 STX7 SUSD3 TAF1D TMEM100 TMEM35B TNNC1 TNS2 TRIP10 UNC13D USP1 VPS36 WIPI1 WWC1 ZAR1 ZNF106
Column: EMS117977-supplement-Supplementary_Data2.xlsx-6235_preselected_GeneSets-Unnamed_633
Caption: run the final BubbleMap analysis, we used a total of 24 selected gene sets (**Supplementary Data 2**)

Genes (87): ADGRG1 AGTR1 ANXA2R ATG4D BAG4 BCL2L1 C1QL1 CCNG2 CEP15 CIRBP COX8A CPA3 CRIM1 CSF2RB CSTB CYTH2 DAP3 DCAF7 DDIT4 DEFB128 DMGDH DNAJC3 DNASE1L2 EXOC3L1 FOXP1 GADD45B HAMP HGS HMGN2 HPGD ISM1 KCNE4 KDM3A KIAA2013 KPNB1 KRT10 LAMP5 LLGL2 LRPAP1 LTBR MASP1 MINK1 MRPL14 MSANTD1 MTARC2 NDUFAF3 NDUFAF7 NME1 NOC2L NTN5 PDCD4 PFKFB2 PHB1 PIK3R3 PITPNM1 PLA2G2A PPP2R1B PPT1 PRIMA1 PRKAG1 PSMC6 PTH RITA1 RNF43 RTKN SDC1 SERPINA11 SLC6A14 SLC6A7 SLC9A3 SNAI3 SNTG1 SNX6 SOX13 SPTAN1 STK40 TDG TET1 TFRC TREM1 TREM2 TRIM28 UBAP2 VAMP2 VAT1 WDR54 ZIC4
Column: EMS117977-supplement-Supplementary_Data2.xlsx-6235_preselected_GeneSets-Unnamed_634
Caption: run the final BubbleMap analysis, we used a total of 24 selected gene sets (**Supplementary Data 2**)

Genes (88): ABCB9 ACADM ACOT11 ACSL5 AGA AGMAT ALOX5 ARHGEF2 ATP5PO AVPR1A BEST3 CABLES2 CACNB1 CALN1 CAPN11 CCL19 CFDP1 COL2A1 COL5A2 CREM CSPG4 DBP EIF3D EPN3 ERBB4 EREG FOXN3 FRMD4A GPR119 GPR3 H1-6 HCAR1 HPR HRC HSD17B4 HSPD1 IFNE IRAG1 IRF5 ISM2 IVNS1ABP KATNB1 LAMP5 LFNG LTAP1 LVRN MSANTD3 MUC1 NFATC2 OSBPL6 PCDHGA1 PFN2 PLAT POGZ PPP6C PPRC1 PRIM1 PRR3 PSG4 PSTPIP1 PTGR1 RABGAP1 RADX RNF166 RPL14 RPS29 SDC2 SEMG1 SERPINA12 SH3GL3 SHMT1 SIRT3 SLC25A46 SNX4 SOCS5 SPNS1 TGM1 TICAM1 TMED4 TNFRSF4 TTLL4 UBA2 WASHC4 WDR55 ZIC5 ZNF189 ZNF35 ZNF423
Column: EMS117977-supplement-Supplementary_Data2.xlsx-6235_preselected_GeneSets-Unnamed_635
Caption: run the final BubbleMap analysis, we used a total of 24 selected gene sets (**Supplementary Data 2**)

Genes (85): ACP2 AKAP9 AKR1B15 ALDH3A2 ALDH9A1 ANKMY2 ANTXR1 ATF3 ATP5MGL CCL3 CFAP96 CLN3 COL2A1 CSF1 CYSLTR1 DAPK1 DEDD2 DEFB135 DENND6A DNMT3A EGR3 EIF3G ERLEC1 ESRP2 FFAR2 FGA FHIP2A FJX1 FOXP2 FOXQ1 GABRD GNG11 HERC4 HMGCR HSPE1 IGFBP6 JADE1 JKAMP KATNB1 KIF3A KITLG MAP1A MIER1 MLPH MPO MRPS10 MSGN1 MT2A NEUROG2 NODAL OCIAD2 OR1K1 PCDHGB4 PCSK1 PCSK1N PGA4 PGC PPP2R5D PRNP RIOK1 RPL31 S1PR2 SDC4 SELL SERPINA2 SH3YL1 SLC26A5 SLC26A6 SLC29A1 SLC35D3 SORCS1 SPMIP8 SUMO4 TBC1D2 TLCD3A TMEM102 TMPRSS5 TOMM40 TRIB1 TRIM2 TYRO3 UMODL1 VWA2 XPO7 ZMAT2
Column: EMS117977-supplement-Supplementary_Data2.xlsx-6235_preselected_GeneSets-Unnamed_636
Caption: run the final BubbleMap analysis, we used a total of 24 selected gene sets (**Supplementary Data 2**)

Genes (86): ABCA9 ACVR2A ADAM17 ADAMTS6 ADD1 ALOXE3 AP2A2 AP3M2 ARRB2 AVPR1B BHLHA9 CACNA1B CACNA1G CACNA2D3 CLN6 COL11A2 COMMD10 CPA5 CXCL5 DDAH1 DRD4 EFEMP2 FOS FOXQ1 GSX1 GTF2A1 HECTD2 HOXB3 IFNL3 KIF2C KLF4 KLF9 LEFTY1 LGALS9 MLC1 MPIG6B MTMR4 MTSS2 MYEF2 MYOZ3 NAGK NDUFB2 OR1D4 PAICS PDE2A PDK3 PNPO POU3F4 PSMC6 PSMD9 PTGR1 PTPMT1 RAB11FIP3 RAP1B RAP2C RCAN1 RER1 RNF126 RSL1D1 SAMM50 SEC24D SEC61B SERPINA3 SGSM2 SHC1 SHMT2 SLC9A4 SLC9A6 SLX9 SNCA STARD13 STIM1 STOM TBXA2R TIPRL TPM3 TREM1 TXN2 UBE4B UGT2A1 USE1 VAMP8 VAX1 ZBTB47 ZDHHC13 ZNF512B
Column: EMS117977-supplement-Supplementary_Data2.xlsx-6235_preselected_GeneSets-Unnamed_637
Caption: run the final BubbleMap analysis, we used a total of 24 selected gene sets (**Supplementary Data 2**)

Genes (87): AACS AFF4 AGRN ALDH4A1 ARID4A AVL9 CA4 CBFA2T2 CCL23 CCL28 CD24 CDK9 CHMP4A CLU COX7A1 CSRP3 DMAC2L ECSCR EPS8L1 FNTB FOXO1 GEMIN6 GPRIN3 HDAC7 HIP1R HOXC4 HVCN1 IER3IP1 IL4 KIR2DL4 KY LCE5A LEFTY2 LMOD3 LZTFL1 MAP1B MAT2A MRPL50 MTIF2 MTMR9 MTUS1 NRM OGFOD2 OMD OR1D2 P2RX1 PARP1 PDE6A PFKFB2 PGR PHYHIP POLE2 PPP3CA PSMC1 PTAFR PWP1 PYDC2 RAB40B RAP2C RETREG2 RPS3 RSAD2 RTL10 SCARB2 SCN5A SCO2 SEL1L SELL SERPINA4 SLC2A4 SLN SMCO4 SNRPE SOCS3 SUMO2 TACR1 TH TMEM37 TNFRSF19 TRIM6 TRIM8 TRMT2B TUBGCP5 UPF3B UQCRQ VSIR VSTM2L
Column: EMS117977-supplement-Supplementary_Data2.xlsx-6235_preselected_GeneSets-Unnamed_638
Caption: run the final BubbleMap analysis, we used a total of 24 selected gene sets (**Supplementary Data 2**)

Genes (87): ACOT13 ACTL6B ADH6 AMN ARK2N ARMC6 AXIN1 BLVRB BUB1 CARNS1 CASK CCDC85B CD14 CDK13 CDK5RAP3 CFAP251 CFAP52 CITED1 CLEC4E CPEB3 CRACR2A CRHBP CUL1 DAPP1 DEFB103A ENDOG EPAS1 FNDC5 FPGS GBF1 GNAI1 H2BC1 HEG1 HNRNPF HPGDS HSD17B4 HSP90AB1 IDS IPO13 ITGA4 ITGB5 LEP LPL LY96 MAGI1 MANSC1 MFSD2A MYBPC3 MYC MYCBP NDST3 NEDD9 NHERF2 NR2F1 OR4M1 PISD PLPP3 PMEPA1 PNKP PPP3CB PRODH2 PRPF40A PTBP3 RPS25 RPS27 RPS6KA4 RUNX1T1 S100A14 SCN1A SELPLG SEMA5B SERPINA5 SETX SLC15A2 SLC4A11 SLC9A6 STAP1 STK26 TAF6 TANK TMEM109 TMEM38A TRIM9 WDR44 ZMYND15 ZNF687 ZNF827
Column: EMS117977-supplement-Supplementary_Data2.xlsx-6235_preselected_GeneSets-Unnamed_639
Caption: run the final BubbleMap analysis, we used a total of 24 selected gene sets (**Supplementary Data 2**)

Genes (83): ADAM11 ADGRG6 AKAP6 ATAD3A ATP6V0D1 BATF2 BLOC1S5 CARS2 CASQ1 CNN1 COX5A CRX CXCL13 CYBA DGKA DHCR7 EFEMP1 EIF3F ENTR1 EPB41 FABP5 FADS3 FZD5 GPR22 GRID1 GTF2IRD2 HOXD11 HRAS HSD17B13 INS IP6K2 ITLN1 KCNJ2 KCNQ3 KIF18B LAMA1 LAMTOR3 LCN2 LIF LSM4 MAB21L3 MASP1 MDH1 MEPCE MINK1 MMP9 MYH15 NDST4 NR2C1 NTMT1 PABPC1 PGAM5 PGGT1B PNPLA8 POLD4 PORCN PPARGC1A PPP3R1 PRDX4 RAC1 RECQL4 RMDN3 ROGDI RPL3 SAC3D1 SEMA4B SERPINA6 SET SIAH3 SLC30A7 STX3 SYT7 TENT5C TGFB3 TIGAR TSC22D2 TSPOAP1 UBXN11 ULK1 VPS13A VPS37C WSCD1 ZNF112
Column: EMS117977-supplement-Supplementary_Data2.xlsx-6235_preselected_GeneSets-Unnamed_640
Caption: run the final BubbleMap analysis, we used a total of 24 selected gene sets (**Supplementary Data 2**)

Genes (83): ALG5 ALPL AP3D1 ARSB ASL ATP6V0B BBLN BCAS3 BZW2 CACUL1 CAGE1 CASQ1 CCAR2 CCDC9B CCL15 CDC6 CIAPIN1 CITED2 CLIC4 CPEB2 CPNE1 DCLK1 DCTPP1 DEDD DIABLO DNALI1 DUSP3 ERG28 EVC FUT8 GIPC2 GPR21 GRK7 HSPD1 ITGB2 KCNJ1 LTA LTAP1 MOGS MRPL24 MSRB1 MTCL2 MYO15A NEUROG1 NLGN2 NLRP10 NUBP2 NUP210L OR5M9 PDE7A PIK3C2G PIK3R1 POGZ POLR2H PPY PRKACA PSMD6 PURB RHOV RNF14 RPS6KL1 RTN4R SCN1A SCYL2 SEMA4C SERPINA7 SGPL1 SLC10A6 SLC25A4 SRSF10 SRSF9 STXBP5 TBK1 TFPI2 TGFBR2 THBS1 TNFRSF21 TPP2 TRIM65 TRPM8 UQCRC2 VTN XCL1
Column: EMS117977-supplement-Supplementary_Data2.xlsx-6235_preselected_GeneSets-Unnamed_641
Caption: run the final BubbleMap analysis, we used a total of 24 selected gene sets (**Supplementary Data 2**)

Genes (85): ACLY ACSL5 ACTG2 ADGRG1 AKT1 AKT2 ARID4B ATAD3B AVPR2 BCAS3 BCAT2 C1GALT1 CCL26 CD5 CENPK CEPT1 CHCHD3 CHL1 COQ6 CTCF DIMT1 DMBT1 EREG F2RL1 FAM241B FCN2 GPATCH3 GPR18 HIVEP3 HSD11B1 HSD17B12 IFNA16 IL4I1 IMMP1L INSM1 KRT82 LIPF LTB MCU MDH1 MGLL MPL MPO MUL1 MYO1B NBL1 NCBP3 NDRG1 NETO2 NOTCH1 OR2AJ1 PAK1 PDZK1 PI16 PLVAP POLK PRDX4 PRNP PRR15L PRRC2B PTPN9 RANGRF RHOU RPL35 SACK1A SEMA5A SERPINA9 SFXN3 SH2D1B SHISA6 SLC40A1 SLIRP SLIT2 SOWAHB SPEM2 TEC THBS2 TPP2 TUBA4A UBE2T USP25 USP49 VPS33B ZFYVE27 ZNF70
Column: EMS117977-supplement-Supplementary_Data2.xlsx-6235_preselected_GeneSets-Unnamed_642
Caption: run the final BubbleMap analysis, we used a total of 24 selected gene sets (**Supplementary Data 2**)

Genes (83): ABL1 ACADSB ALG6 AP4S1 ARHGEF39 BAIAP2 BSG CACNA1E CCL20 CCL5 CDK4 CELSR2 CPT1C CREB3 CRISPLD1 CST4 CTSD CYB5R3 CYTH3 DEGS1 DNAJA3 ECI2 ELAVL3 EPS15 ERO1B ESAM EVL FADS3 FAM25A FBP1 FGF11 GLUD1 GMPR HNRNPK IFNB1 JADE1 KCNQ1 KDELR1 LAMA3 LDLR LGALS9 LRATD1 MAT1A MBNL2 MDK MRPS15 MT1X MYH13 MYO1E NECTIN4 NIPA2 NOS1 NR2F1 OPRM1 PCGF3 PKD2 PLCD3 PRKCD PRKCE PRSS33 PYCARD REXO2 RFX3 RFX4 RHOQ RNF19A RPL7 RPP30 S100A7 SCUBE3 SEC23IP SERINC3 SERPINB1 SH3BGRL SLC25A44 SLC25A48 SRM TNFRSF12A TREM1 UNG WARS2 WDR45B ZNF689
Column: EMS117977-supplement-Supplementary_Data2.xlsx-6235_preselected_GeneSets-Unnamed_643
Caption: run the final BubbleMap analysis, we used a total of 24 selected gene sets (**Supplementary Data 2**)

Genes (87): ABCA1 ACAD8 ADAM8 ADGRB3 AKR1C1 AKT2 ALDH18A1 ANKRD13A ARHGAP6 AZIN1 CABP4 CD9 CDH13 CEBPA CERS2 CHRNB1 CKB CLDN12 COA4 COMMD1 CPOX CYP11B2 CYP17A1 DAPP1 DAZAP1 DEFB134 DOCK7 EEA1 ENOPH1 FBN1 FLI1 GARRE1 GLRB GLRX2 GLYR1 GSPT1 HERC1 HPDL HPR IDH3B IFI35 IGF1 IL4 IRAK1 JUND KLHL21 KRIT1 KRT8 LETMD1 LYZL4 MAPK10 MARCHF1 MBNL1 MEGF10 NAAA NECAP1 NRGN PCSK1N PLCG2 POLR2H PPARGC1B PRKACA PSMB2 PTPRC RPL4 RPS6KB1 SCG2 SERINC5 SERPINB10 SESTD1 SFRP1 SLC13A4 SLC1A3 SLCO5A1 SRBD1 SVIP TACR1 TAX1BP1 TEKT2 TMX3 TRIP10 TSC22D3 UBE2M VEGFD VWA2 WASF3 ZNF671
Column: EMS117977-supplement-Supplementary_Data2.xlsx-6235_preselected_GeneSets-Unnamed_644
Caption: run the final BubbleMap analysis, we used a total of 24 selected gene sets (**Supplementary Data 2**)

Genes (85): ADAM8 ANKFY1 ATOX1 ATP1A2 CASP9 CAT CCDC198 CDC45 CDIPT CNIH3 CYP3A4 DUS1L DUS2 EGFLAM ELAC2 EPS15L1 FAXC FLOT2 FXYD5 H2BC12 H3C8 HINT3 HNRNPDL IL12B IRAK1 ITGB1 JPH3 KCNQ4 KIF9 LAMTOR4 LCMT1 LMO2 LPAR3 LPP MAP1LC3B2 MEGF11 MLF2 MTHFD2L MYBPH NAB2 NAE1 NKX2-5 NOA1 NUDC OR6C1 PDX1 PHEX PMPCA POLR1G PRKACB PRRG4 PSORS1C2 PUM1 PYCARD RAB3IP RACK1 RHOB SCG2 SERP2 SERPINB11 SGTB SHANK2 SIRT2 SLC17A9 SLC43A1 SLC49A4 SPN SRRM2 STAMBP STAR TAOK1 TEDC2 TEK THRAP3 TLR5 TMEM123 TMF1 TNFAIP8 TNFSF12-TNFSF13 TREML4 TRIT1 TTPAL UBL3 XPO7 ZKSCAN5
Column: EMS117977-supplement-Supplementary_Data2.xlsx-6235_preselected_GeneSets-Unnamed_645
Caption: run the final BubbleMap analysis, we used a total of 24 selected gene sets (**Supplementary Data 2**)

Paper: PMC7610367 (part 30 of 42)
